Paper: PMC1752234
Source: Rummagene, which extracts columns of genes from supplementary tables. Genes are given as human symbols even where the study used another organism, and not in the table's order.

Column: ijmsv04p0028.nxml--Gene_symbol
Caption: Figure **1**  Ethanol-regulated genes obtained from the pairwise comparison analysis between ethanol-treated (1 mM for 6 h) and control HepG2 cellsCOBRA1ITGB4STAU2HMGN3ANK3
Genes (5): HMGN3, ITGB4, STAU2, ANK3, NELFB
